Gene lists read by software from the paper's tables and supplementary files (Rummagene). Names were converted to human gene symbols, whatever the organism studied; row order is not kept.

Genes (12): DMD DNM2 DSP DYSF FLNC MYH7 PKP2 RYR1 SGCG TNNT1 TRDN TTN
Column: main.nxml--Sex
Caption: all AM cases (19.2%, 11.1%, and 31.6% of AM1, AM2, and AM3 cases, respectively) (**Table 2**)  Putatively Damaging Variants in Subjects With AMFDSPDNM2DMDTTNRYR1DYSFPKP2SGCGMYH7FLNCMTRDNTNNT1

Paper: PMC8326270
